Paper: PMC9136495
Source: Rummagene, which extracts columns of genes from supplementary tables. Genes are given as human symbols even where the study used another organism, and not in the table's order.

Column: CPR-55-e13219-s001.xlsx-Sheet1-TF
Caption: dissect transcription factor variability in the OCRs at four time points (Figures 3B,C and **Data S1**)  Data S1 The ranked list displaying TF motifs activity during bovine myoblasts proliferation and myogenic differentiation  Click here for additional data file
Genes (272): AHR, AIRE, AR, ARID3A, ARID5B, ATF2, ATF5, ATF6, ATF7, BARHL2, BARX1, BBX, BCL6B, BPTF, BRCA1, CDC5L, CEBPB, CEBPG, CENPB, CPEB1, CTCFL, CUX1, CUX2, CXXC1, DDIT3, DLX1, DMRT1, DMRT2, DNMT1, DUXA, E2F2, E2F3, E2F4, E2F5, E2F7, E4F1, ELF2, ELF3, EP300, EPAS1, ESR2, ETV5, ETV6, FEZF2, FOXB1, FOXC1, FOXD2, FOXF1, FOXH1, FOXL1, FOXM1, FOXO6, FOXP1, FUBP1, GATA2, GCM1, GCM2, GFI1B, GLI1, GLIS1, GRHL1, HAND2, HDX, HES4, HES7, HIC1, HINFP, HIVEP2, HLTF, HLX, HMBOX1, HMG20B, HMGA1, HMGA2, HMX1, HNF1A, HNF4G, HOMEZ, HOXA3, HOXA5, HOXA7, HOXB1, HOXB7, HOXC6, HOXD10, HOXD11, HOXD9, HSF1, HSFY1, INSM1, IRF2, IRF4, IRF5, IRF6, IRX2, JUNB, KLF10, KLF15, KLF3, KLF6, KLF8, KLF9, KMT2A, LBX2, LHX3, LIN54, MAFA, MAFB, MAFF, MAFG, MAZ, MBD2, MECP2, MEF2A, MLX, MTF1, MYBL1, MYBL2, MYF5, MYF6, MYPOP, MYRF, MZF1, NAIF1, NANOG, NFATC1, NFATC3, NFIB, NFIC, NFKB2, NFYB, NPAS4, NR0B1, NR1H2, NR1H4, NR1I2, NR2E3, NR3C2, NR4A2, NR5A1, NR6A1, NRF1, OSR2, OVOL1, PAX1, PAX3, PAX5, PAX6, PAX8, PBX4, PGR, PITX2, PLAG1, POU3F1, POU3F2, POU3F3, POU4F3, POU6F1, PRDM16, PRDM4, PROP1, PROX1, PTF1A, PURA, RARA, RARB, RBPJ, REL, RELB, REST, RFX2, RFX8, RHOXF1, RORC, RREB1, RUNX1, RXRG, SCRT2, SCX, SIM1, SIX2, SIX5, SMAD1, SMAD2, SMAD3, SMAD5, SMAD9, SMARCC2, SOX1, SOX2, SOX7, SOX8, SOX9, SP6, SPIB, SPZ1, SREBF2, SRF, STAT3, STAT5A, STAT6, TAL2, TBPL2, TBX1, TBX10, TBX18, TBX2, TBX20, TBX21, TBX3, TBXT, TCF23, TCF7L1, TEAD3, TEAD4, TERF2, TFAP2B, TFAP2D, TFAP2E, TFCP2, TFCP2L1, TGIF1, TGIF2LX, THAP1, THAP12, THRB, TLX2, TLX3, TOPORS, TP73, TWIST1, UBP1, VDR, YBX3, YY2, ZBED1, ZBTB14, ZBTB18, ZBTB3, ZBTB33, ZBTB4, ZBTB49, ZBTB6, ZBTB7A, ZFY, ZIC5, ZKSCAN1, ZKSCAN3, ZNF143, ZNF148, ZNF202, ZNF232, ZNF263, ZNF274, ZNF282, ZNF32, ZNF350, ZNF354C, ZNF384, ZNF410, ZNF423, ZNF524, ZNF589, ZNF652, ZNF691, ZNF713, ZNF740, ZNF784, ZSCAN10, ZSCAN16, ZSCAN26, ZSCAN4

Column: CPR-55-e13219-s002.docx-0-Gene
Caption: Kit (KAPABiosystems, Wilmington, MA). The primer sequences involved in qRT‐PCR were listed in Table **S1**  Table S1 Primers sequence for real‐time quantitative PCR. Table S2: Target sequences of siRNA. Table S3: Summary of the ATAC‐seq data for each replicate. Table S4: Summary of the RNA‐seq data for each replicate. Table S5: Summary of cattle anatomy and growth‐related traits obtained from Cattle QTLdb. Table S6: GWAS enrichment results for cattle carcass weight, average daily gain, dressing percentage, meat percentage and pure meat weight traits. Figure S1: Library evaluation of ATAC‐seq and RNA‐seq profiles. (A) ATAC‐seq fragment size distribution with a distinct nucleosomal pattern (mono‐, di‐, and tri‐nucleosomes) for each replicate. The x‐axis represents the fragment size distribution and the y‐axis represents the abundance. (B) the expression levels of major myogenic regulatory factors (MyoD, Myf5, MyoG and Myf6) at P, D0, D2 and D4 time point. Figure S2: Quality assessment of ATAC‐seq and RNA‐seq profiles. (A, B) Heatmap displaying the Spearman correlation coefficient of normalized RNA‐seq reads (all genes) and normalized ATAC‐seq reads (top 50,000 open chromatin peaks) between each pairwise comparison. (C) Normalized coverage (CPM) of chromatin accessibility and mRNA levels around MyoG, Myf5 and Myf6 genes for each time points. Figure S3: TF regulatory during bovine myoblasts proliferation and myogenic differentiation. (A) Normalized coverage (CPM) of chromatin accessibility around NR1I2 loci for each time point. (B) Heatmap displaying the top 40 most variably motifs. Figure S4: Genomic distribution of stage‐specific peaks at P, D0, D2 and D4 time point. Figure S5: GO term biological function governed by stage‐specific peaks. Top GO terms (GOTERM_BP_DIRECT, GOTERM_CC_DIRECT and GOTERM_MF_DIRECT) for stage‐specific peaks annotated to nearby genes at P, D0, D2 and D4 time point, respectively. p‐value < 0.05 is statistically significant  Click here for additional data file
Genes (7): KLF6, MAFF, MYH1, MYH4, MYH7, MYOG, ZNF384
